Paper: PMC11274160
Source: Rummagene, which extracts columns of genes from supplementary tables. Genes are given as human symbols even where the study used another organism, and not in the table's order.

Column: animals-14-02059.nxml-Table_1-Methods
Genes (21): GZMA, DIP2B, NUMA1, GLIS1, ABCA12, ESM1, CDC20B, ALS2, RGSL1, NRP2, TNIP2, P4HA1, CATSPERT, RSRC1, DOCK5, SHOX2, EPS8L3, GZMK, CXCL8, STAT3, RGS7
